Paper: PMC4022394
Source: Rummagene, which extracts columns of genes from supplementary tables. Genes are given as human symbols even where the study used another organism, and not in the table's order.

Column: 1754-6834-7-66-S13.pdf-2-HOP2
Caption: conserved in the sexual species D. hansenii, K. pastoris and Y. lipolytica (Additional file **13**)  Additional file 13Homologues of genes involved in mating, meiosis and sporulation  Click here for file
Genes (18): ADARB1 C1orf146 CDC20 CDC40 CDC5L CDC7 CETN3 DES MEI4 MLH3 MSH4 MUS81 PMS1 REC114 SFR1 SLC39A1 SPO11 SWI5

Column: 1754-6834-7-66-S13.pdf-3-CSM3
Genes (16): DMC1 EXO1 FBXO43 FBXO5 HFM1 MAP2K1 METTL3 MLH1 MND1 MRE11 MSH2 MSH5 MSH6 MUS81 NRG2 TRAPPC1
